Gene lists read by software from the paper's tables and supplementary files (Rummagene). Names were converted to human gene symbols, whatever the organism studied; row order is not kept.

Genes (6): FOXP3, GAPDH, GATA3, IL1B, IL6, TBX21
Column: fimmu-10-00579.nxml--Gene
Caption: expression were quantified by SYBR green-based qPCR using the specific primer sets shown in **Table 1**  Sequences of the qPCR primersIFNAIL1BIL6TBETGATA3FOXP3GAPDH

Paper: PMC6443931
